Gene lists read by software from the paper's tables and supplementary files (Rummagene). Names were converted to human gene symbols, whatever the organism studied; row order is not kept.

Genes (8): CD14, CD19, CLEC4C, FUT4, IL3RA, ITGAE, NCAM1, PTPRC
Column: lupus-12-1.nxml-Table_1-Target

Genes (7): CD19, CD24, CD27, CD38, CR2, PTPRC, SDC1
Column: lupus-12-1.nxml-Table_2-Target

Genes (5): IL7R, ITGAE, KIT, NCAM1, PTPRC
Column: lupus-12-1.nxml-Table_4-Target

Paper: PMC12182177
